Paper: PMC8619983
Gene lists read by software from the paper's tables and supplementary files (Rummagene). Names were converted to human gene symbols, whatever the organism studied; row order is not kept.

Column: life-11-01147.nxml--Biological_Function
Genes (24): APEX1, BAD, CDK4, E2F1, EGFR, EZH2, FEN1, FOXO1, FOXP3, G3BP1, GLI1, HSPA1A, INCENP, KHDRBS1, KRAS, MAP3K5, MRE11, MYC, RBM15, RNF187, STAT1, TAF15, TNNI3, TOP3B
